Source: Rummagene, which extracts columns of genes from supplementary tables. Genes are given as human symbols even where the study used another organism, and not in the table's order.

Genes (5): CDKN2B, FES, HSD17B12, NAT2, RD3
Column: cancers-14-03313.nxml--Nearest_Gene
Caption: between the two diseases, were recognized. Summary of the six SNPs is showed in **Table 1**  Summary of the six SNPs jointly associated with T2D and cancerNAT2HSD17B12FESPRC1, PRC1-AS1RD3CDKN2B

Paper: PMC9313416
